Source: Rummagene, which extracts columns of genes from supplementary tables. Genes are given as human symbols even where the study used another organism, and not in the table's order.

Genes (16): ANGPT2 BCL2L1 C3 C5 CCL2 CCND1 CFB CFI CTNNB1 FOXO1 MMP10 MMP14 MMP2 MMP9 RCAN1 TNFAIP6
Column: JCMM-25-8285.nxml--Gene_names
Caption: instructions. The quantity and quality of RNA samples were examined by a NanoDrop Spectrometer **2**  Primer listGAPDHMMP14AKT1PTGS2ADAMTS5IL‐6STAT3FOXO1ANG2ERK2MMP9VEGFCmTORRCAN1PIK3CAC3CFBCFIMMP10PIK3R1CDKN1BMMP2

Genes (15): ACKR3 ADAMTS1 ADAMTS5 AKT1 ARHGAP22 CDKN1B CXCL1 MAPK1 NR4A1 PIK3CA PIK3R1 PLAU PTGS2 STAT3 VEGFC
Column: JCMM-25-8285.nxml--Gene_names_1

Genes (19): ADAMTS5 AKT1 C3 CDKN1B CFB CFI FOXO1 GAPDH MAPK1 MMP10 MMP14 MMP2 MMP9 PIK3CA PIK3R1 PTGS2 RCAN1 STAT3 VEGFC
Column: JCMM-25-8285.nxml--Gene_name

Genes (33): ACKR3 ADAMTS1 ADAMTS5 AKT1 ANGPT2 ARHGAP22 BCL2L1 C3 C5 CCL2 CCND1 CDKN1B CFB CFI CTNNB1 CXCL1 FOXO1 IL6 MAPK1 MMP10 MMP14 MMP2 MMP9 NR4A1 PIK3CA PIK3R1 PLAU PLCB3 PTGS2 RCAN1 STAT3 TNFAIP6 VEGFC
Column: JCMM-25-8285-s004.xlsx-Node_IDs-Input_Data_for_Enrichment_Analysis-Node_IDs
Caption: is displayed in dark red nodes in Figure 4 for more detail, see Tables **S1**  Table S1  Click here for additional data file

Genes (54): ACKR3 ADAMTS1 ADAMTS5 AKT1 ANGPT2 ARHGAP22 BAD BCL2L1 BMX C2 C3 C3AR1 C5 C5AR1 CCL2 CCND1 CDK4 CDKN1A CDKN1B CFB CFD CFH CFI CLDN1 CTNNB1 CXCL1 CXCL8 FOXO1 HBEGF IL1B IL6 MAPK1 MMP1 MMP10 MMP14 MMP2 MMP9 MTOR NR4A1 NR4A2 PIK3CA PIK3R1 PIK3R3 PLAU PLCB3 PTGS2 RCAN1 RPTOR SERPINB2 STAT3 TCL1A TIMP2 TNFAIP6 VEGFC
Column: JCMM-25-8285-s009.xlsx-Centiscape_Result_Format_3-Supplementary_Table_S5_-_Centiscape_Result_Format_3_-_nodes_that_showed_up_to_a_rank_about_25_as_important_nodes_in_the_network; JCMM-25-8285-s001.xlsx-Centiscape_Result_Format_2-Unnamed_1; JCMM-25-8285-s001.xlsx-Centiscape_Result_Format_2-Unnamed_3; JCMM-25-8285-s001.xlsx-Centiscape_Result_Format_2-Unnamed_5; JCMM-25-8285-s001.xlsx-Centiscape_Result_Format_2-Unnamed_7; and 4 more
Caption: recruited genes by considering their order in different centralities (for more detail, see Table **S5**)  Table S5  Click here for additional data file

Genes (52): ACKR3 ADAMTS1 ADAMTS5 AKT1 ANGPT2 ARHGAP22 BAD BCL2L1 BMX C3 C3AR1 C5 C5AR1 CCL2 CCND1 CDK4 CDKN1A CDKN1B CFB CFH CFI CLDN1 CTNNB1 CXCL1 CXCL8 FOXO1 HBEGF IL1B IL6 MAPK1 MMP1 MMP10 MMP14 MMP2 MMP9 MTOR NR4A1 NR4A2 P3R3URF-PIK3R3 PIK3CA PIK3R1 PLAU PLCB3 PTGS2 RCAN1 RPTOR SERPINB2 STAT3 TCL1A TIMP2 TNFAIP6 VEGFC
Column: JCMM-25-8285-s007.xlsx-Centiscape_Result-Unnamed_10
Caption: centrality were delineated separately, Figure 5 and Figure 6 for more detail, see Table **S3**  Table S3  Click here for additional data file

Genes (34): ACKR3 ADAMTS1 ADAMTS5 AKT1 ANGPT2 ARHGAP22 BCL2L1 C3 C5 CCL2 CCND1 CDKN1B CFB CFI CTNNB1 CXCL1 FOXO1 IL6 MAPK1 MMP10 MMP14 MMP2 MMP9 MTOR NR4A1 PIK3CA PIK3R1 PLAU PLCB3 PTGS2 RCAN1 STAT3 TNFAIP6 VEGFC
Column: JCMM-25-8285-s007.xlsx-Centiscape_Result-Unnamed_17
Caption: centrality were delineated separately, Figure 5 and Figure 6 for more detail, see Table **S3**  Table S3  Click here for additional data file

Genes (44): ACKR3 ADAMTS1 ADAMTS5 AKT1 BAD BCL2L1 BMX C3 C3AR1 C5 C5AR1 CCL2 CCND1 CDK4 CDKN1A CDKN1B CFB CFH CFI CLDN1 CTNNB1 CXCL1 FOXO1 HBEGF IL1B IL6 MAPK1 MMP10 MMP14 MMP2 MMP9 MTOR NR4A1 NR4A2 PIK3R1 PIK3R3 PLAU RCAN1 RPTOR SERPINB2 STAT3 TCL1A TIMP2 TNFAIP6
Column: JCMM-25-8285-s007.xlsx-Centiscape_Result-Unnamed_25
Caption: centrality were delineated separately, Figure 5 and Figure 6 for more detail, see Table **S3**  Table S3  Click here for additional data file

Paper: PMC8419159
